Gene lists read by software from the paper's tables and supplementary files (Rummagene). Names were converted to human gene symbols, whatever the organism studied; row order is not kept.

Genes (2300): PEBP1 CELSR2 HELQ MAP6D1 UACA TMEM87B LIMA1 MOB1A TIMM23 RPS15A NECAB3 CCNG2 SGF29 ZNF213 CNOT8 SUB1 RBSN MGAT1 IFT122 TFB1M ZNF7 NDUFS5 DCP2 RAD23A EIF2AK1 TMED10 UBN1 NSFL1C SNX18 TOMM7 MTDH PCDH19 KATNBL1 INTS4 PAFAH1B2 ATXN7L3B DCXR ABCF1 LRRC41 TMEM168 DISP2 DDX24 CA11 SLMAP NDN RNF31 CCNI TRMT112 RPL14 RING1 TRMT10C RASA1 ARL2 ID2 PELI1 NOL11 FBXL16 SELENOK MPZL1 DPP7 NDUFB9 VPS4B MAML2 HEPACAM TMSB10 PAM16 PDLIM5 SKA2 SCG2 IGBP1 EEF2 UBLCP1 IK GALNT1 SKIC3 C3orf62 ZNF136 EID2B IDS CHST10 IFIT1 CCT3 NARF ROR1 VPS4A CRYAB PRDX1 YTHDF1 CALCOCO1 RAB14 AP1S1 C12orf76 PCMT1 RPS23 SAV1 ECHDC1 MTFMT PAPPA2 DBNDD2 PDIA4 ANKUB1 KPNA3 ELOVL1 VWC2L SFXN1 USP46 NDUFA5 HNRNPH2 UTP25 S1PR5 EPB41L4A C8orf76 SMARCD3 BCLAF3 ZNF568 EXOC1 SLC35H1 DHRS12 EDF1 MAP4K5 RPL13 ATP5PF KLHL9 BPNT2 RIOK1 TCEA2 DCTN5 PTBP2 CD46 YWHAH PKN1 ARL3 C1S SELENON RPS6KA1 TUBGCP4 ALKBH1 CRNKL1 RAB18 AGBL5 ZNF148 ATP5MG CBR1 ANKRD65 EXOSC8 ATG14 FAM227B ENTPD6 CLTC MRFAP1L1 INA SLC35A3 MEF2D CEP20 ATR CDKN2D PICK1 TUBB KIAA1217 CLSTN1 USP14 HAX1 TLN1 PRDM5 KATNB1 SYNC MTF2 HMGN3 ALDH9A1 PMF1 MMUT MARCKSL1 PINK1 YARS2 KLHL27 SARM1 HADHA POLR3G RHEB SYT5 GSS NDUFS3 ATP6V0C COXFA4 IRS2 DENND4B WTAP TCEAL7 OGFRL1 BROX ARFGEF2 LDHA CYTH2 PNPLA2 PRTFDC1 NOC2L GATM HCFC1 NBN AK9 SCAF1 DERL1 PHB1 HPS1 GSTK1 ZIM2 COQ10B PSAP RPL7 PRPS2 NACAD CX3CL1 PSMB4 MTX3 POLG2 ATP6V0E2 HDAC5 NOL7 FGF9 AP2M1 PSMD10 NF2 TMEM151A RNF149 NUP50 SPRYD3 RETREG2 MAP3K7 SCG5 TEX9 COL9A2 EMC3 TDG RAB26 ORC5 RPL36 DEGS1 NSMCE4A GOT2 OS9 TNFAIP1 EYA4 MRPL22 RGMA COQ6 MCOLN1 FCHO2 ITM2B MAP2K2 ATP5MC1 SRSF7 UBE2M SYT4 RNF141 ZFP91 GABARAPL2 SOCS7 RPL5 KRT10 PIGB MED16 OCLN TRAPPC11 NRGN EDEM1 AMOTL2 ASXL1 MORN4 SMIM10L1 UCHL3 ILF3 DHX16 TMEM38B UTP11 SC5D SKP1 EYS LGALS3BP TSC22D3 AADAT RSAD2 EIF2S2 NDUFB7 IQCK ZNF121 ZNF621 ALKBH4 BCAP29 TRAF6 PTCD1 RPS4X INPP1 G3BP1 ATPAF1 DHX38 GNB1L ZNF331 ARL4A TALDO1 C18orf32 DUSP26 SETD4 CNOT3 BTF3 HDGF GMFB ARF1 GPR62 RPAIN HAUS6 DCTN6 RPL17 STX17 WWC2 LSM5 OAZ1 AMPD2 MAPK8IP1 MDH1 CHRD RPS11 TMEM126B AARSD1 PRIMPOL PSMD2 MAP1S ANKRD40 SNPH PWP1 SH3BGRL3 THEM4 LCLAT1 RPL18 SLC3A2 CNOT1 TASOR NENF SFXN3 NDUFB1 RPS13 UQCR10 BBS7 RNF41 THAP12 CDC37L1 SEPTIN1 PTMS DBI HSP90AB1 MRPL38 NELFB SRRM1 POMT1 SCGB2B2 PTPRF UBALD1 ZNF821 XYLT2 DDX46 ARHGAP24 CCDC107 ITGB4 AMFR RPL27A TRIM16 NFE2L1 ABCA2 BPNT1 ZNF317 CENPQ DNAJC21 SEC61A1 IARS2 AJM1 RPL19 TMA7 NCKAP1 RPL28 SUPT6H ASPNAT BEX4 VSIG10 MTMR8 RIOK2 BBS5 GOLPH3 FLYWCH1 HECTD1 SCO1 MED31 ZNF226 MED23 ATP6V0B NIT1 PRDM8 MED28 UBA52 CDKN1B UBR7 RMDN1 BBLN ZNF569 RALBP1 ZCCHC9 DBNL COL28A1 PDXDC1 JTB SCAMP1 CCNC LY6H SLCO1A2 COG1 ST13 AFG2B CACNB3 ATP2B4 MPV17 FADS1 TMC6 CAPNS1 MBTPS2 RRP1B BEST1 TBC1D23 BUD13 FAM131B SNX17 ARL1 RPS12 DDB1 TET1 CALN1 TOMM20 NINL HMGCR PGAP4 GTF2IRD2B LRRC39 LAMP2 RPS15 BHLHE41 SURF4 HCFC2 WNK1 MVK PITHD1 GTF3C4 TMBIM6 OXA1L PPP2CA CXXC1 SLC1A3 NDUFB10 FBRS ITGB3BP CUL2 KXD1 STT3A SOX10 RNASEH2C CRLF3 SELENOM INTS11 LZTS2 NDUFS6 USP48 PIGP STARD7 LSM14B IMMT COMMD7 SREK1IP1 RPS18 TIMP3 ORMDL1 CYB5A GLIPR1L2 CAP1 TGOLN2 RTN4R SMIM19 ZNF883 CCT8 ATAD5 VAMP2 FAM204A MICU2 YIPF6 PKD2 ACTG1 CMC2 CCDC174 MCRIP1 GOLGA5 UQCR11 ATP5MK ZNF551 PURA CAPRIN1 TXNL1 VPS33A RBM7 ZBED3 HSDL1 PRDX6 PRKAB2 SLC25A24 TMED4 CEP120 PUM1 HEPN1 CFTR CHRAC1 NDUFB4 PSMD3 TBC1D24 SMARCA5 KLF3 SDE2 SUPT5H DGKG DPY19L4 GPR37 SERF2 SNRPC FAM8A1 ATP6V1A FAM184B GFM1 TERF2IP FAM221A AIMP1 PPT1 MAN1B1 SERAC1 TMX1 COA6 VDAC2 CS FTH1 CNIH2 ZBTB18 RPL15 NSL1 ING4 EEF1A2 ATP6V0E1 COG4 NICOL1 ATG2B AFG1L POLR2D TIMM9 C8orf33 CNRIP1 STAG3 PUM2 ZKSCAN1 CREG2 TARS2 RPUSD3 IFT25 DUSP11 LRIF1 ZDHHC8 GOLGA1 ZBTB26 PARP4 SOX12 PRPF3 AP3M2 FAM234B CTSF EID1 USP7 DNAL1 MAN2C1 MRPL39 CAPN7 RPL36AL RPL37A BEX1 RAN NDUFB5 MAPRE3 TNS2 CLK4 ZNF22 PSMD6 PGRMC2 GTF3A UBQLN4 LMBRD2 WRN SLC17A6 ITM2A DESI1 EIF5A FABP5 AZIN1 MID1IP1 RPL32 RTL8C ECH1 DDX1 ZNF227 C2orf69 USP40 SNRPG SLC4A3 ABCB8 RC3H2 MAFG HSPA13 ZNF23 BIN1 L3MBTL3 CACNB1 DRAP1 KDM3A PPIB SRM H1-10 CCDC25 RER1 LMBRD1 PTGDS RNASE1 HFM1 SPARC EEF1E1 NGRN MDM2 GCSH RRAGA METTL26 XRCC6 RHBDL2 CCS RRM1 SLC10A7 STOML1 EPM2A LTA4H RPL6 DEF8 POMGNT1 RPL21 C1orf35 UBXN6 KRR1 ANXA6 STRAP THUMPD1 ZNF573 UBE2W RXYLT1 SSRP1 CPM SELENOP AKAP1 NKX6-2 BORCS7 SLC30A7 ITM2C MRPL34 PPP2R1A ZNF200 CKB PSMA7 TPPP HDAC6 SIRT2 DMAC2L CSDE1 CALM2 MBD3 HIRA ZNF529 SEMA4C KANSL2 PSMD1 CHMP2B ZNF24 ZNF681 TCEAL3 WBP11 ARL2BP PIGT NUB1 CCDC152 AP1AR CMTM5 PIDD1 KAT5 MZT2B TTC9B VPS35 RFC3 SLC39A6 WASHC2A GPLD1 RNF114 TTC12 CLCN7 TXNRD1 H3-3B RPLP1 SMARCAL1 HEATR6 TRAPPC6A GLRA2 CHGA RAC1 TMED7 INO80E CHUK TAX1BP1 ZNF76 SRFBP1 B4GAT1 NDC1 IAH1 SEMA6B ANGPT2 CANX LRIG2 MEAF6 MED24 NDUFB8 HPF1 NRN1 CCDC142 PPM1A PPP2R5D ZNF430 DHCR7 SPCS3 CBX5 IPO5 MAK FXR2 HNRNPLL ARHGDIA MED14 PPIA STYK1 CLK3 CSNK2B STN1 KLRG1 TK2 HNRNPR PUF60 BSG SELENOT HNRNPL GHITM CDK5R1 STRN4 OAT ERMN NCKIPSD SYS1 NAA25 C11orf71 BLCAP DYNC2LI1 PNRC2 DDX18 SCD LZIC TMEM129 SLC25A3 USP5 CYLD BRK1 PRRC2A PSIP1 RMI1 LIG1 FEZ1 SNRPF GET1 MAZ ARMC8 ALG8 ARRDC2 IFT46 UBA1 DGCR8 SPINT2 MRPL32 RHBDD2 MED10 VMA22 RPSA FAAH TTI1 EVI2A STT3B SCCPDH MOGS ATXN2L SLC41A1 HSPA2 RALGDS FANCM WSCD1 PIK3IP1 TOP2B ARPC5L CTDNEP1 IFNAR1 GOLGA7 SNCB OTUB1 EFNA1 HINT1 EIF3B N4BP2 ENO1 PPCS NOMO1 SLC4A7 JRK HEATR5B SEPTIN2 COX18 PAQR4 COPS3 ZFP36L2 CHCHD10 ARL6IP4 RAD21 EPHB6 UMPS STMN4 MICALL1 NOL8 TP53INP1 TSPYL5 SRI CIAO3 TCTA C11orf68 GRINA PPP4R3B SLC25A4 CLCN6 MPC2 ZNF765 NEDD8 ARL6IP5 PRDX5 CAMSAP2 IKBKB MNS1 CENPT CABCOCO1 GEMIN2 CDK9 PRMT9 TPRG1L AK1 TBCEL GABRA6 AGBL3 IL6ST COX8A PRMT7 SRP14 SCN2B BSCL2 SHISA6 PRDX3 GPATCH1 RUVBL1 BANF1 ATP6V1E1 HNRNPM MTO1 APLP1 DNAJC8 TMEM33 PRDM4 ELK1 CC2D1B TOP3A TCF7L2 NDUFAF3 TCTN3 TCEA1 EFCAB7 SOD1 YIPF3 PSMD13 LGI3 TPGS1 NPIPB13 GOSR2 MTMR9 FAM229B DEDD RPS6 RAB1B MTX2 NDUFS1 TFG HSF4 MYEF2 C1QTNF4 BCL2L14 IGHMBP2 TBP EPN1 KIF5B RPL10A PPP1R14A PSMC6 HERPUD1 RABL3 TMCC2 ATP5F1D SUN2 IRF2BP2 TMUB2 HIPK1 RPS7 MRPS26 MECOM SPRTN COX6C GPIHBP1 SSU72 ATAD3C SECISBP2L PCCB INTS14 FASTKD4 PKD2L2 USP39 TGFA GLRX2 JUND MBOAT7 PDHB APOO TTC8 TMEM87A ARL8B MIGA2 CPNE3 ACAT2 C17orf75 KCTD3 TMEM25 PRKCSH SAFB PMPCA SLC60A2 KPNA1 GNB2 DPH5 CSRP1 LDHB XPO6 LRRC34 MLH1 RPL35A SMC2 CTXN1 IFIT3 AMY2B TRDMT1 ADGRA3 UPF1 ACTB ACTR6 USP42 MRPL35 SMIM29 CRAT H6PD COL10A1 KDM6B EIF4A2 LIN54 WDR43 FAM114A1 CHMP2A TOGARAM1 TRIM28 RBPJ NEU3 THAP2 IDI1 FANCB CDC50A FEM1B VPS51 ZNF260 RETREG3 RBM8A HLA-A FDFT1 HDAC11 SERINC3 RHOB RBIS TRMT61B SPSB3 TMSB4X FH TRMT10B ERBB3 SLC35A1 TMED2 SIVA1 DUSP8 BLTP2 ODR4 SHISA4 PARD3B OSGEPL1 DCTN3 SYT11 WDHD1 TM2D1 BAP1 NDUFB6 CNNM3 FARSB NSUN2 CPSF7 RASGEF1B H2AZ1 PGM2L1 RNF34 ZMAT5 GABRD EEIG2 RRP36 GPRIN1 ATG10 ANKRA2 PHF11 WDR1 PIN1 RPS17 MYH11 LY6E RAB4B RPL23A ERP29 SCAMP3 UBP1 TXNRD3 BRD2 RAB9A CIC SYPL1 MRPL50 LAP3 SUZ12 TSEN54 RAB11A RPL38 ARLN PDXP ZCCHC4 LNPEP RAB8A ENC1 USP2 CCDC124 FIS1 SEPHS1 PAXX PAK4 C15orf61 SEC31B CCNH TXNIP SNRPB2 SARAF SLC39A7 KRAS ELP6 CNP ANKRD23 MORF4L1 PARK7 ISOC2 AP2S1 RNF19A RPS24 TENM3 SEPTIN7 PLPPR4 PPDPF HSPA8 DHX29 APH1B KCTD2 CDC42EP1 SNX12 MPHOSPH6 PRNP EFCAB14 PPP6R1 LPXN EPHX4 PSMB3 PI4K2A ZNF90 GRSF1 FILIP1 PUDP THY1 UBE3A ZMAT2 GNPTG TADA2A LLGL2 CIBAR1 GALNT10 GTF2H5 RPLP2 SOWAHA CIAO2B NBPF11 L3HYPDH RNH1 PLP1 DCPH1 CDC42 HNRNPUL1 PHF7 CARD19 RLIM UQCRC1 PSMA4 POU2F1 TYRO3 TSTD2 HS1BP3 ITPKC POLR3A CLU DPH6 GAS2L1 SCRG1 EMC7 ARHGDIG RPL4 UCHL1 TSPOAP1 POLR2M SYN1 KPNA5 TRAPPC5 RPL23 YWHAB BEX2 ARMC3 ATP5PO NDRG1 TNNI3K PHB2 ROCK1 SRSF9 B3GALNT1 CDK19 GOSR1 NCSTN PARP6 BKGD TM9SF3 NPTX1 NAA38 PRPSAP2 DNAJA2 SPCS2 RABL2A SEC62 LETM1 ARPP19 GTF2A2 RBM4B IGFBP5 RPL10 MOAP1 NRDC ZBTB34 VPS72 FN3KRP SFT2D1 CUL4B MEIS1 GPR37L1 KBTBD6 PGAM5 HDLBP ITGB1 CIP2A TULP3 ARF3 CTTN TAF10 RGMB IP6K2 DCAF16 TBC1D15 HPS5 PSMC4 HLTF MARF1 NDUFS4 AP3M1 CNDP2 EWSR1 PRXL2A TTC23L MROH8 SLC25A6 ZNF607 TRIT1 JPT2 COX7B LAPTM4A MED13 CLN6 RPL29 B2M QTRT1 CADM4 EPHA7 NCBP3 RFNG CCZ1 GABARAP LIN7C KIAA2013 PCBP4 ARPC3 ATG12 SMIM7 VRK2 GADD45GIP1 RTF1 NEB PLPP2 PLEKHB1 PFN1 RCC1L POMGNT2 LARS1 NEMP1 SQSTM1 RPL13A DNAJC19 GTF2I TESK1 POLDIP2 SLC9A6 ALG6 BAG6 ZNF771 ATP5F1B APC BAIAP2L1 CRB1 ARL4C CASD1 OSTC TMEM235 ARMCX1 ARHGAP19 ZDHHC9 SEL1L SEPTIN10 ZSCAN26 NUTF2 ZNF624 RASGRP1 DBF4 SNX27 NAGLU LTN1 GBA1 DPP8 NIPA2 MARCKS TMEM53 BARD1 RNF139 ZNF124 GMCL1 BRD8 TTLL9 RAB33A MIF PRKAB1 ZC2HC1A SNRNP35 SNU13 IFNGR1 TOMM5 SMUG1 TRAPPC4 PTEN LPGAT1 SMG9 RSF1 MMD LSM8 PEX6 MAN2A2 RPL7A SEC11C POP1 RPL24 DUSP7 PTDSS1 TMT1A UBE2V1 AARS1 DAZAP2 TTC32 HBP1 ZNF333 ERGIC3 SPATA22 ARFGAP3 KAT2B RHOU ABCC10 USP37 CALCOCO2 AGL ZNF415 HDDC2 TLE5 LMAN2 CCT4 SSR3 FAU ADSS2 MRS2 FAIM2 DDX25 TMLHE ADO SCN1B ZBTB7A MRPS30 FLOT1 MSRB2 RNF5 GSTP1 LITAF DHX9 CSTF2T HYOU1 COX5B PSMD11 LSM11 NAT14 FNTA ENPP5 PDIA2 RAB39B SNRPD1 CHST1 ISCU TUBE1 LONP1 PODXL2 ACADM DYNLT3 CECR2 TBC1D17 YIPF4 LASP1NB COX20 DLD RAPGEFL1 MEX3D KDM4A CHODL EIF1B RNF215 COLGALT1 TMEM231 APH1A MRPS16 ATP6V1D CBLL1 FAM199X MGST1 PHF6 NFKBIA SLC31A1 LSM3 MTERF3 ANKRD13C SPATA2 LPIN1 WDR83OS RNF103 CYC1 MRPL44 USP1 UBB GRAMD2B ZNF540 C6orf136 DYNLRB1 ARV1 EGLN2 PDE5A PIGH RNF145 MKKS NCLN RB1CC1 NDP KBTBD3 ANXA7 CEP162 PSRC1 RABAC1 LRPPRC LMAN1 GNPAT RPL8 RABGGTB BCAS2 PARP2 SLC26A8 RWDD1 CDC5L ACAD8 SUMO3 ZNF14 TENM1 TSC22D4 MTREX PSMD9 CREBL2 ZNF211 ABCB6 FOXO3 PIK3C3 SIKE1 ACOX1 TXNDC5 GDI1 SCYL1 RPL41 CCT7 RPL26 PPP3R1 NUP43 SCAMP4 DYNLL1 CHPT1 INTS10 ACADVL MKS1 HPCA SLC48A1 SLC22A4 IPO11 CNBP UPF3B TMEM254 UBC EXOSC9 DCTN2 BRSK1 ATP5MJ LIPE SLC30A5 EIF4B METAP1D YWHAE DEXI CCDC85B CADM3 ANKRD49 RPP21 NKIRAS1 ZRANB2 EIF2S3 CISD1 MRPL4 REEP5 HCFC1R1 CHMP1A NDFIP1 GEN1 COX4I1 KLF8 BIVM MSMO1 ZNF207 CIRBP AMER2 RNF187 CMTM1 DOCK2 TUBA1A MPG TATDN2 GOLT1B CNOT11 DPY30 DCBLD1 PDAP1 MBLAC2 ATP1B1 RTL8A ZNF335 PPA1 SUMF2 PLCB4 LRRC27 OSGEP SYNGAP1 NPHP1 DDR1 ZNF682 VAPA MRPL43 CHMP4B P4HTM SBF1 RHOG INSIG1 GLUD1 RPS8 DGCR6L KDSR UBE2A AKAP17A MAGOH PELP1 E2F6 GAPDH DRAM2 CALR NECAP2 RIDA PJA2 YPEL3 RSL24D1 SPOP GNAS FBF1 DENR RNMT DFFA ATP6V1C1 ABI1 AP5Z1 PURB EMC1 RBL2 SLC44A2 ATF4 CEBPB CIAPIN1 CXXC5 SLC19A2 UQCRB SAP18 SSNA1 EMC4 ENTREP3 LMNB1 ATG9A CIAO2A XPNPEP3 BHLHE40 MAP2K7 IPO13 RAP2A ENPP6 CUTA STMN1 CHM TRIR PHGDH RBM18 RPS3A TBL1X CLTB GRN BTD TOP3B FAM177A1 CRBN SYF2 NUP35 EPRS1 RPS9 SUMF1 LPCAT2 SNRPD2 XTBD1 L3MBTL2 ATF6B LRRC8A GLO1 SNN OAZ2 PHLDA3 MRPL1 POLR2A CATSPERE FBXO7 MED17 ATP1A1 PRRC1 PROSER1 SUPT20H STX1B TOMM6 DHCR24 STRADB RPL3 SKP2 FASTKD1 PNRC1 ATAD1 ZNF677 UBE4A MKRN1 TUSC2 TIMM21 SLC22A17 CIAO1 CHCHD2 RPS5 TXN2 TMEM160 WBP4 RAB3A CHAMP1 SFT2D2 CLOCK SGSM3 EPS8 RACK1 ZSWIM8 ATXN7 ART3 MOSPD2 AURKAIP1 PHF20 CDK5R2 TMEM179 TKT FSCN1 ACTR2 ZFAND4 EEF1B2 MAX EXOC7 RRN3 RFTN2 MT3 ZNF711 OLIG1 ATP6AP1 GIT1 SMARCE1 HMGXB3 ZCCHC17 MBIP TRIM23 TTC17 RPP30 MAP3K20 SRP54 NOVA2 OSGIN2 SLC17A7 AAMP AKR1B1 BRAT1 TMEM127 KRABD5 MAP4K3 MCTS1 PYROXD1 SF3A1 CD9 NAA20 RGN LDOC1 SELENOH ACOT8 RP9 ZNF395 UBXN4 FBXO3 CMTR1 IPO9 CCDC91 NDUFAF4 KCNMB4 REX1BD KCTD20 RFC1 PPIH EIF4A1 SNRPA1 METTL17 ETNK1 SDF4 VBP1 HSP90B1 TMEM123 GPR180 ATP6V1B2 ESD RPL7L1 CDV3 FBXW11 NUMA1 OMG PA2G4 BCAN RNPEPL1 FAM168B TUBB4A RINT1 HSBP1 STUB1 IBTK DUSP12 ZNF142 NPM1 NDUFAB1 TYMS HDGFL2 NEK3 ZMYND11 ZNF428 PTPN13 SDC3 QDPR LSM6 LAMA2 PLEKHG1 RPP14 CREBRF CMAS PXDN ASB8 SLU7 CDKN1C MRPL19 CCDC47 BRD3 METTL22 PREPL YWHAZ CLIP3 ERGIC2 CAMK2N2 INTS6L VDAC1 ZNF354C SERBP1 HNRNPK ERF SRPRA PRR14 CLCN3 MKRN2 REXO2 GNA11 ARMC1 TMEM47 ABHD12B LIMK1 NUCKS1 SEC31A ETFB PHF24 RPL35 RBM22 CSTB MEX3C MPP1 FAM171A2 TMBIM1 SIGMAR1 HTATSF1 CNTN2 GOLIM4 ADAMTS17 SAR1B ARL6IP1 SLAIN2 VAMP3 STX7 PITPNB AP2A1 SLC20A1 UNKL PTMA RAB3GAP1 TMEM59L WASF1 UQCRH SCOC VPS11 SMDT1 CDC40 NKAIN3 TXNDC9 TIPIN KIFBP CSPG5 IFI16 SET RCN2 BAX RSL1D1 CYBC1 OLFM1 PNMA8A PLPPR2 APBB1 RPGR XRN2 RAB5B MAPK8 CEND1 AASDHPPT PGAM1 THOC7 TADA1 PPP3CB FKBP3 OARD1 SEC24B RNF167 XIAP RIC3 ARL13B COMMD9 TRAPPC2L HNRNPUL2 GLMN RPS27A EIF4H AKAP8 ATP8B4 TMEM9B TMEM209 SAP30 RHBDL1 TCTN1 PSMC2 CEP97 KLHL28 PRKD3 TCHP USP22 OLIG2 MLEC YIPF5 TMPRSS5 RNPS1 TXNDC12 TSG101 C9orf78 DIRAS1 NAMPT IDH3A LAMTOR5 NDE1 RNF10 WARS2 GTF2H1 BTF3L4 ZNF337 CALM3 PRPF8 DCAF11 EDC4 PCYOX1 SSX2IP ERLEC1 LEMD2 ITGB8 ECD BEX3 BBS10 PFDN5 COX6A1 DEK KCNJ4 TPP1 AP4B1 FSAF1 NREP FAM76B MTRR HNRNPA3 PLAG1 MIS12 CYBRD1 SECISBP2 KIAA1143 ARRB2 C1orf122 ANGEL2 CPSF4 NCDN ARHGAP5 BAD ERVK3-1 RPL34 MTPN MACO1 CYP4X1 TBC1D20 PFDN2 CD164 FKBP8 MFF FXYD6 PIM3 CLDND1 RAB33B ABHD14A SCRN1 VXN LANCL1 TIMMDC1 SELENOW KRABD4 LTAP1 H1-0 CALM1 ZBTB17 PRPF6 HNRNPDL CARD8 PCBP2 CCNE2 UBA2 DAD1 ATP6AP2 ACTR3 PCBP1 PTPRB TERF1 ATF1 LIG3 ZNF92 NVL HSD11B1 FBXW5 TCEAL2 C5orf24 CHKB SLC6A9 MAPK1 USP11 PLRG1 EHD1 CTSL COPS6 ZNF670 PNPT1 PCSK1N SOX6 TBC1D14 XPA CBX6 SELENOF MYL6 CTSD ARHGAP6 XPOT RASSF4 KDM1A CD81 TMEM101 KCNMB3 ETFRF1 ETFDH BNIP3 REV1 DCLRE1C EIF3E SCRN3 SQLE PCMTD1 PRPF19 DMAC1 BMI1 APOD GPR155 TFAM CTBS SOX8 SPDYE3 DDIT4 CAPZA2 USF1 KPNB1 AKAP19 GPX4 ZNF32 ZNF107 ENO2 GABARAPL1 BTG1 ZNF175 RPS25 EIF1AX SCARB2 CCAR2 SRPRB LAMTOR3 PTS UCHL5 RPS14 CGRRF1 GSDME TRAF3IP2 PAK2 TMEM230 PIGF EDEM3 DCUN1D5 YME1L1 DNAJC12 RDH11 DRC2 VIRMA BCL7B FHIP2A ANP32B DHX32 RPL30 TM2D3 AMOT TRIM13 CALY CD55 UNC45A CYB5B WDR91 PSMD8 GCLM NDUFA13 TM9SF2 TMEM167B RAD17 PAQR6 CEBPD SLC6A8 RPL22 NUDT3 PTPN18 RHOA B3GAT3 UBQLN2 LRRCC1 SEC23A NCBP2 RPS16 NAA30 SLC35B2 RPL27 COQ7 LAMP1 TSPYL1 DMTN SP3 BCAP31 MEN1 TRAPPC2 PHF12 ARL8A MAT2B SV2A PTGR1 RPS3 DHX30 SLC6A15 ENY2 MANBAL SPCS1 LPIN2 ZYG11B BECN1 SS18 ZFP2 NCOA4 MANSC1 EI24 PIK3R1 BABAM1 CPB2 INSIG2 RPL11 M6PR NR1D1 BLTP3B DENND5A FPGT GTF2A1 NME3 CFL1 GTF2H2 UBE2Q1 PIGZ MLLT11 RBM11 TPP2 MTCH2 NARS1 RPS19 ATP6V1F RNASEK PKM EIF2S1 FSTL5 NDUFS8 LYPD5 MCRS1 TMEM59 PPP1R3F ZNF177 MAP3K11 STX4 HDAC2 GPR162 COQ8B RO60 DECR1 CLDN11 PPP2R5B LRRC2 AIF1L ILF2 UBALD2 PGK1 ARHGAP28 EMD LMBR1L MSH6 TMEM106B BOK CYCS MLX ZMPSTE24 CTC1 RANBP9 DHX36 GPS1 NUDT6 PHYHIP ITFG2 EEF1A1 MRFAP1 VWA1 GPATCH11 ARCN1 RPLP0 C1orf50 RXRB KLHDC10 STK25 DDHD2 XPNPEP1 THBS2 SRGAP2B EVI2B ICAM5 CYP51A1 SEC11A HSF2 ORC3 ARSK SERINC1 ZSCAN18 SPRYD7 FAM53C TIMM13 PGRMC1 UFM1 IKZF5 ING5 IL3RA PSMB2 PEA15 NUDT4 GNL3 C18orf54 PDCD5 RCBTB2 HEBP1 RPS28 VCPIP1 KLHDC3 EIF3D PPIE RPS27L USP9X MPV17L GLT8D1 MTUS1 FLII NBPF1 CEP63 IRF2BPL MAPK3 COPS9 NSMAF RPS2 ZC3H4 KNTC1 GTPBP8 SRCAP VKORC1 SPG21 DCTN4 MBD6 VPS28 PTPRM PRMT1 COPS8 WDR5 TGS1 RAB23 NPTXR CC2D2A ELOB TUFM DDX6 OSBPL2 MMS19 LURAP1L FCF1 ZDHHC6 WDR17 PNMA1 ZMIZ2 EIF1 BLOC1S5 TRIM56 MYADM RBAK RILPL2 TMEM35A CERS2 SSR1 RAB35 GIGYF1 GLRX3 WBP2 NACA RNF20 FTL TRIM46 PPP1R2 CYP4V2 ELOF1 FMO5 GAMT ARHGEF37 ETFA ZEB2 ATP6V1G2 POLDIP3 VAV3 RTN4 MUS81 PFDN4 ZNF606 SPP1 CSE1L NDUFV1 RAD23B ATG13 AAGAB TAF2
Column: ALZ-21-e70012-s010.xlsx-S26_AD_PD_Oligo7_Oligo_DEGs-Table_S26_AD_vs_PD_Oligo7_Oligo_cluster_DEGs

Paper: PMC12061851 (part 5 of 5)
